Paper: PMC7343829
Gene lists read by software from the paper's tables and supplementary files (Rummagene). Names were converted to human gene symbols, whatever the organism studied; row order is not kept.

Column: 41419_2020_2713_MOESM1_ESM.docx-0-Gene_symbol
Caption: To investigate the potential mechanism of SNHG**1**  Supplementary Tables
Genes (6): CDCA7, RAC2, EMP3, CDCA3, IL15RA, BIRC3
